Paper: PMC11523340
Source: Rummagene, which extracts columns of genes from supplementary tables. Genes are given as human symbols even where the study used another organism, and not in the table's order.

Column: mmc1.docx-0-C_Class
Genes (5): C4A, C2, C3, C5, C6
